Paper: PMC7387316
Gene lists read by software from the paper's tables and supplementary files (Rummagene). Names were converted to human gene symbols, whatever the organism studied; row order is not kept.

Column: 41380_2019_602_MOESM3_ESM.xlsx-23_probesets_CFG_12-Genecards_Symbol; 41380_2019_602_MOESM3_ESM.xlsx-23_probesets_CFG_12-Gene
Caption: and above. These were carried forward to the testing in independent cohorts step (see **Supplementary Information- Complete Data and Analyses**)  Supplementary Information-Complete Data and Analyses
Genes (18): APOE ARSB BACE1 CTSS GFAP GSK3B GSTM3 GUSB IGF1 MAPT NPC2 NPTX2 PSEN1 PTGS2 TGFB1 THRA TREM2 UBE2I

Column: 41380_2019_602_MOESM3_ESM.xlsx-138_probesets_CFG_10-Genecards_Symbol; 41380_2019_602_MOESM3_ESM.xlsx-138_probesets_CFG_10-Gene
Caption: and above. These were carried forward to the testing in independent cohorts step (see **Supplementary Information- Complete Data and Analyses**)  Supplementary Information-Complete Data and Analyses
Genes (111): ABCA7 AIMP2 ANK1 APOA1 APOE ARG2 ARSB ASPHD2 AXL B2M BACE1 BCAM BST2 C4A CCND2 CD36 CEP350 CHAT CLDN10 COX6A1 CSF1 CSF1R CSNK1A1 CTSS DKK1 DLD DUSP6 ELOVL6 FCGR1A FDPS FNBP1 FOXO3 FTL FXYD1 GAP43 GAPDH GFAP GSK3B GSTM3 GUSB HELZ HFE HSBP1 HSPA5 ICAM1 IGF1 IL1A INPP5D ITGB5 ITPKB KIDINS220 KLF3 LDLR LMNA LYST MAPT MICA MPEG1 MTF2 NAV2 NDUFA5 NDUFS3 NKTR NLGN3 NOCT NPC2 NPTX2 NRP2 NUP214 OPHN1 PER1 PGK1 PMP22 PON2 PPP2R2B PSEN1 PSMA4 PTGS2 RAB7A RCOR1 RGS10 RHEB RNASET2 RPL38 SALL3 SEC24A SERTAD3 SH3RF2 SHC3 SLC1A7 SLC44A1 SNCA SNRK SREBF1 TGFB1 THRA TPK1 TREM2 TRIM38 TSPAN5 TYROBP UBE2I UBE2L3 UQCRC1 USPL1 VEGFA WASF2 WDR45 ZBTB16 ZC3HAV1 ZFP36L1

Column: 41380_2019_602_MOESM3_ESM.xlsx-Comparison_with_Jansen_et_al_2-Genecards_Symbol
Caption: and above. These were carried forward to the testing in independent cohorts step (see **Supplementary Information- Complete Data and Analyses**)  Supplementary Information-Complete Data and Analyses
Genes (48): ABCA7 ACE ADAM10 AGFG2 APH1B APOC2 APOE BCAM BCL3 BIN1 C14orf93 CASS4 CBLC CD2AP CD33 CEACAM19 CLASRP CNTNAP2 ENAH ERCC2 FERMT2 GEMIN7 GPC2 HLA-DQA1 HLA-DRA HLA-DRB1 HS3ST1 ICA1L IL34 KLC3 MINDY2 MS4A2 MS4A6A NECTIN2 PICALM PLCH1 PVR PVRIG RABEP1 SCARA3 SLC24A4 SPPL2A STYX TREM2 USP6 ZKSCAN1 ZNF232 ZNF652

Column: 41380_2019_602_MOESM3_ESM.xlsx-Comparision_with_Kunkle_2019-Genecards_Symbol
Caption: and above. These were carried forward to the testing in independent cohorts step (see **Supplementary Information- Complete Data and Analyses**)  Supplementary Information-Complete Data and Analyses
Genes (192): ABCA7 ACE ACTL6B ADAM10 ADAMTS5 ADGRF1 ADRA1A AGER AGFG2 AGPAT1 ALDH1A2 APOBEC2 ARFGAP2 ARHGAP45 ATF6B ATG16L1 ATXN3 AURKA AZGP1 BIN1 BRD2 BSG C19orf25 C4A C4BPB CASP2 CASS4 CBARP CBLN4 CD2AP CD46 CD79B CELF1 CFB CFD CIRBP COL11A2 CPSF2 CREBZF CSH1 CSH2 CSHL1 CSTF1 CYB561 CYYR1 DCAF7 DDHD1 DEF8 DHTKD1 DXO EED EFNA2 EGFL8 ELANE ELP3 EPO ERO1A ESCO2 FAM131B FAM174C FAM209B FBXO24 FERMT2 FOXP4 FRS3 GAMT GDE1 GH1 GH2 GIGYF2 GP2 GPC2 GRIN3B GSTK1 GYPC HCN2 HLA-DMA HLA-DMB HLA-DOA HLA-DOB HLA-DPA1 HLA-DPB1 HLA-DQA1 HLA-DQB1 HLA-DRA HLA-DRB1 INPP5D IQCK ITPK1 IWS1 KBTBD4 KCNH6 KEL LAMTOR4 LGMN LIMD2 LIPC LRCH4 LRFN2 LRP4 MADD MAF MAP3K3 ME3 MED16 MEPCE MIDN MIMS2 MINDY2 MISP MS4A12 MS4A14 MS4A15 MS4A2 MS4A6A MS4A7 MUC12 MUC3A NCR2 NDUFB1 NDUFS3 NELFE NOTCH4 NUDT5 NUP160 OARD1 OPN5 PACSIN3 PATL1 PCOLCE PFKFB2 PGC PICALM PILRB POLR2E POLRMT POP7 PROSER2 PRRT1 PRTN3 PSMB8 PSMB9 PSMC3 PTBP1 PVRIG R3HDM4 RIN3 RTF2 SAG SBNO2 SCARA3 SCARA5 SLC12A9 SLC24A4 SMARCD2 SPACDR SRRT STK11 STRADA STYX SYT17 SYTL2 TACO1 TAP1 TAP2 TCAF1 TCAF2 TFAP2C TFEB TFR2 TMC5 TMEM126A TMEM126B TMEM259 TNFRSF21 TNXB TREM1 TREM2 TREML2 TREML4 TRIM4 TRIP11 TRIP6 TSC22D4 UMOD USP49 VPS35L WWOX YOD1 ZAN ZKSCAN1 ZNF3
